Paper: PMC12089063
Gene lists read by software from the paper's tables and supplementary files (Rummagene). Names were converted to human gene symbols, whatever the organism studied; row order is not kept.

Column: fcell-13-1574638.nxml-TABLE_1-Gene
Genes (9): RAB34, EXOC4, EXOC8, EXOC7, RAB35, EXOC2, EXOC6B, RAB28, RAB23
